Paper: PMC6543237
Source: Rummagene, which extracts columns of genes from supplementary tables. Genes are given as human symbols even where the study used another organism, and not in the table's order.

Column: WJG-25-2489.nxml--Closeness
Caption: scores, respectively, identified by closeness, degree, and eigenvector were selected as hub genes (Table **3**)  Top 20 hub genes ranked by closeness, degree, and eigenvectorValueEP300ESR1STAT5ASTAT3MAPK1STAT5BAKT1MED1PPARABCRHDAC2IL2RBKAT2AHDAC10SIRT1ARNTRPS6KB1NOTCH1IGF1RMYB
Genes (20): HDAC10, STAT5B, STAT5A, SIRT1, STAT3, AKT1, IGF1R, ARNT, CITED2, CSNK1E, ESR1, MED1, HDAC2, DVL1, MYB, KAT2A, NOTCH1, MAPK1, EP300, PPARA

Column: WJG-25-2489.nxml--Eigenvector
Genes (20): BRCA1, EP300, SIRT1, ESR1, MED1, SNRPA1, HDAC2, SNU13, SNRPD3, CDH1, RPL3, MAPK1, AKT1, STAT3, UTP4, STAT5A, RPS6KB1, BCR, PES1, STAT5B

Column: WJG-25-2489.nxml--Unnamed_5
Genes (20): MAPK1, HDAC10, ESR1, ARNT, NOTCH1, MED1, STAT5B, IL2RB, AKT1, EP300, HDAC2, BCR, RPS6KB1, STAT5A, PPARA, IGF1R, STAT3, KAT2A, MYB, SIRT1
